Source: Rummagene, which extracts columns of genes from supplementary tables. Genes are given as human symbols even where the study used another organism, and not in the table's order.

Genes (10): C12orf57, C2, C3, C4A, C5, C6, C7, C9, PLAC8, SUPT20H
Column: ADVS-12-e11369-s001.docx-1-Unnamed_0

Paper: PMC12752556
